Source: Rummagene, which extracts columns of genes from supplementary tables. Genes are given as human symbols even where the study used another organism, and not in the table's order.

Genes (11): AGR2, ATP5F1B, FOXA3, FOXJ1, ICAM1, LDLR, MUC5AC, MUC5B, RPL13A, SCGB1A1, SPDEF
Column: fcimb-10-00278.nxml--Gene
Caption: using the “Genorm” software (Genorm; Primer Design, Southampton, UK). Primer pairs are presented in **Table 1**  Primer sequencesMUC5ACMUC5BFOXA3FOXJ1AGR2LDLRICAM-1HRV-1BHRV-A16SCGB1A1SPDEFATP5BRPL13A

Paper: PMC7318795
